Paper: PMC5314117
Gene lists read by software from the paper's tables and supplementary files (Rummagene). Names were converted to human gene symbols, whatever the organism studied; row order is not kept.

Column: tp2016204x3.xlsx-UP-in13DNR-gene_short_name
Caption: Click here for additional data file
Genes (703): AASS ABCD3 ABCF1 ABCF2 ABT1 ABTB2 ACTR2 ADAR ADARB1 ADI1 AGAP3 AGL AGO1 AHSA1 AIFM1 AKAP1 ALDH18A1 ALDH1A2 AMD1 AMER1 AMMECR1 ANAPC2 ANKRD40 ANKRD52 ANP32E AP3M1 AP4E1 APEX2 API5 ARFGEF2 ARHGAP20 ARHGAP5 ARHGEF26 ARL1 ARL4A ARL5B ARPC5 ARV1 ASF1B ASXL2 ATAD2 ATAD3A ATAD3B ATF7IP2 ATL2 ATP6V1B2 ATP6V1C1 AURKA AURKAIP1 AURKB B3GALT6 B4GALT5 B4GALT6 BACE2 BAZ1A BCAS2 BCCIP BCL2L11 BCLAF1 BEX1 BMS1 BOP1 BPGM BPNT2 BRCC3 BRI3BP BRIP1 BSN BUB1 BZW1 C1GALT1C1 C1orf198 C1orf216 C1orf35 C9orf78 CA8 CABLES1 CALD1 CALR CAND1 CASP2 CBFB CBX1 CCDC86 CCNB1 CCNF CCSAP CCT2 CCT8 CD2AP CDC20 CDC27 CDC5L CDK12 CDK6 CELF2 CENPW CEP135 CEP170 CETN2 CHCHD7 CHMP1A CHORDC1 CLINT1 CLPTM1 CLSPN CLTC CLUH CMTM6 CNN2 CNOT4 COA4 COA6 COA7 COIL COL2A1 COMMD4 COQ10B COX7B CPNE3 CPSF2 CSE1L CSK CSTF2 CTCF CTNNB1 CTR9 CTSA CUL4B CWC22 CWF19L2 CYLD DARS2 DAZAP2 DBF4B DBN1 DCP2 DCTPP1 DDAH1 DDX1 DDX18 DDX21 DDX23 DDX24 DDX3X DDX52 DDX54 DDX6 DENR DEPDC1 DEPDC1B DESI2 DHCR24 DHX29 DHX34 DHX37 DHX9 DIP2B DLGAP5 DLX1 DNAJA1 DNAJA2 DNAJB6 DNAJC11 DOCK4 DPH2 DPP8 DPP9 DPYSL2 DSP DTWD2 DTX3 DUSP5 DYNC1LI2 DYNLL1 DYNLL2 DYRK2 EBF2 ECHDC1 ECT2 EDRF1 EEIG2 EFR3B EHD3 EIF3B ELAC2 ELOA EML4 EN2 ENPP4 EP400 EPB41L2 EPHA7 ESF1 ESPL1 ESYT2 ETS1 EXOC8 EZH2 FAM217B FAT3 FBN1 FBXO33 FCF1 FDFT1 FHOD1 FLI1 FMR1 FOXA1 FOXF1 FOXK1 FREM2 FRMD6 FTSJ3 FUBP1 FZD1 FZD7 G3BP1 G6PD GALNT2 GCH1 GDF6 GEMIN5 GINS1 GJA1 GMCL1 GMFB GNA11 GNL3L GNPNAT1 GNPTAB GNS GOLIM4 GPAM GPRIN3 GPX3 GPX4 GREB1L GTF2A1 GTF3C6 GTPBP4 GYS1 HACD3 HAND1 HAS2 HCFC1 HDGF HEATR3 HELZ HEXIM1 HIPK1 HIPK2 HK2 HMCES HMGB1 HMGB3 HMGCR HMGCS1 HMGN3 HNRNPA2B1 HNRNPH1 HNRNPM HNRNPR HOXC13 HOXD13 HSP90AA1 HSP90AB1 HSPA14 HSPA1A HSPA1B HSPA4 HSPD1 HSPH1 HTATSF1 HYOU1 ICE1 IDE IDI1 IFNAR1 IGFBPL1 IKZF5 ILF3 IMP3 INSIG1 IPMK IREB2 ISL1 ISOC1 ISOC2 ISYNA1 ITPKB IVNS1ABP IWS1 KANK2 KAZN KBTBD6 KBTBD8 KCNB2 KCNQ2 KCTD9 KDM2A KIAA0586 KIF14 KIF18B KIF23 KIF3B KIT KLHL21 KPNA2 KPNA3 LAGE3 LAMP1 LARP4 LDLR LGALS3BP LGR4 LGR5 LHX1 LIMA1 LIN28B LPCAT1 LRRC58 LRRC59 LSG1 LTN1 LUC7L LYPD1 LZTS1 MAGED1 MAK16 MAP2K3 MAP2K4 MAP3K21 MAP3K3 MARS2 MARVELD2 MAT2A MAT2B MATR3 MCC MCCC2 MCL1 MCM10 MED1 MEN1 MFN1 MFN2 MIDEAS MKI67 MLEC MLXIP MNX1 MOB1A MORF4L1 MPHOSPH10 MPV17L2 MRPL27 MRPL4 MRPL42 MRPS23 MSRB1 MT-ND3 MT2A MTF1 MTM1 MTMR1 MTMR4 MTMR9 MTR MYBBP1A MYH10 MYH14 MYLIP MYO6 MYO9B MYSM1 NAA25 NABP2 NAE1 NAT10 NBN NCAPG2 NDC1 NDUFA1 NELFCD NIN NKD2 NKRF NKTR NOL11 NOL6 NOM1 NOP2 NOTCH2 NPTX1 NRXN3 NSDHL NSF NSUN2 NUDC NUP153 NUP58 OGDH OTUD3 PABIR2 PABPC4 PAF1 PAG1 PAK2 PAPOLA PATL1 PAWR PAXBP1 PAXIP1 PDCL3 PDHB PDIA4 PDPN PDZRN3 PEBP1 PEG10 PFAS PGAM1 PGD PGRMC1 PHACTR3 PHB1 PHF3 PHF6 PHIP PHLPP2 PHRF1 PHTF2 PIGA PIGW PIKFYVE PIM2 PIP4K2C PKM PLEKHB2 PNN PNO1 PNPT1 PODXL POLR1A POLR2A POLR2K POLR3A POLR3B POLR3K POM121 POP1 POP5 POU3F2 PPARGC1B PPM1F PPM1H PPP1R14C PPP1R9A PPP2R1B PPRC1 PRDM15 PRDX3 PREX2 PRKAR2B PRKCA PRMT2IP PROX1 PRP4K PRPF38B PRPF8 PRR12 PRRC2C PSMA4 PSMD1 PSMD12 PSMD6 PURB PUS1 PUS7 PWP1 PWP2 QTRT2 R3HDM1 RAB31 RAB38 RAB39A RALGAPB RANBP2 RARS1 RASL10B RBBP9 RBM19 RBM25 RBM33 RCN2 RCOR1 RFWD3 RHBDF2 RIF1 RIMOC1 RLF RNF11 RNGTT RPF1 RRBP1 RRP1 RRP12 RRP1B RRP9 RSAD1 RTCB RTL8B RTN4RL1 SACK1D SACS SAP130 SAPCD2 SART3 SC5D SCAF4 SCAMP2 SDF2L1 SEC23A SEC23IP SEH1L SELENOI SETD1B SETX SFRP2 SGO1 SGO2 SH3PXD2A SHCBP1 SHISA2 SHQ1 SIK1 SKI SKIC8 SLC12A2 SLC16A1 SLC16A2 SLC25A13 SLC25A19 SLC25A43 SLC25A5 SLC27A4 SLC35B4 SLC35F1 SLC38A12 SLC4A7 SLC51A SLC6A6 SLC6A8 SLC7A2 SLC7A6OS SLC7A8 SLC8A1 SLC9A6 SLCO4A1 SLFN11 SLFNL1 SLX4 SMAD6 SMCHD1 SMYD5 SNIP1 SNRNP25 SNRNP40 SNRNP70 SNRPA1 SNRPB2 SNRPG SNX11 SNX2 SOD1 SORT1 SPAST SPDL1 SPEN SPRED2 SPRING1 SPRTN SPTY2D1 SQLE SREK1 SRM SRP9 SRSF10 SRSF4 SRSF7 SSB STAT3 STEAP3 STIL STIP1 STK26 SUDS3 SULF2 SURF6 SUZ12 SYNJ1 TAF2 TANC1 TARBP1 TARS3 TASOR2 TBC1D4 TBK1 TBX3 TCERG1 TCF4 TDG TDP2 TENT4B TENT5A TFRC THOC2 TIAM1 TICRR TIGAR TIMM10 TLE3 TMEM167A TMEM201 TMTC1 TNFRSF21 TNIK TOP1 TOR1AIP1 TPRG1L TRA2B TRAFD1 TRAPPC10 TRIB2 TRIM11 TRIM24 TRIM3 TRIP12 TRMT6 TRMT61A TSLIG3A TSPAN12 TSPAN13 TSR1 TTC3 TTF2 TTK U2AF1 U2AF2 UBE2G2 UBE2N UBE2O UBE3C UBN2 UGGT1 UHMK1 UNCX UNKL UPRT URB1 URB2 USP14 USP16 USPL1 UTP14A UTP15 UTP18 UTP20 VAC14 VBP1 VCL VMA21 VPS18 WASHC2C WBP11 WDR3 WDR36 WDR4 WDR43 WDR44 WNT5A WSCD1 XPO4 XPO5 XRCC2 XYLB YOD1 YTHDF3 YWHAG YWHAQ ZBTB12 ZBTB18 ZBTB33 ZC3HAV1 ZC3HAV1L ZCCHC14 ZMPSTE24 ZNF267 ZNF326 ZNF398 ZNF518B ZNF845

Column: tp2016204x3.xlsx-DOWNin13DNR-gene_short_name
Caption: Click here for additional data file
Genes (721): AACS ABCB1 ABCB4 ABCD1 ABHD4 ACKR3 ACSL1 ACSS1 ACTA2 ACTR1B ACVR1 ADGRB2 ADGRL3 ADRA2C AGA AGTPBP1 AHNAK AKIRIN2 AKR1A1 ALDH1L2 ALG2 ALKBH2 AMBN AMZ2 ANK2 ANKRD33B ANO4 ANP32B ANTXR2 ANXA1 ANXA2 ANXA3 ANXA5 APBB1 AQP3 ARHGAP10 ARHGAP23 ARHGEF2 ARHGEF6 ARL4D ARL8A ARRDC4 ASGR1 ASMTL ASNS ASS1 ATF3 ATF4 ATP2B4 B4GALT1 BBC3 BCHE BCL2L13 BCL6B BEND4 BEND6 BEST1 BEX2 BEX4 BHLHE40 BIN1 BLOC1S4 BLVRB BOLA1 BRSK1 BST2 BTBD19 BTG2 BTN2A2 C1QTNF6 C20orf96 CA13 CABCOCO1 CACNA1H CAMK2N1 CAMLG CAPG CARS1 CASP8 CAVIN1 CBX4 CCM2 CCNB1IP1 CCND2 CCNI CD44 CD55 CD70 CD99 CDC42EP1 CDC42EP3 CDH23 CDH3 CDK5RAP2 CDKN1A CDKN2AIP CDS1 CDT1 CEBPB CEBPG CENPH CFAP418 CFAP61 CHAC1 CHRM3 CHST8 CILP2 CLCN3 CLGN CLTRN CLU CMTM3 CNIH4 CNTFR CNTRL COCH COL14A1 COL25A1 COL3A1 COL4A6 COL5A2 COL6A2 COL9A2 COL9A3 COMMD7 CORO2A COXFA4L2 CPE CPNE7 CREB5 CRIP2 CRYL1 CSPG4 CSRNP1 CSRP1 CTH CTSL CTSO CTSZ CUEDC2 CUX1 CXCR4 CYB561 CYB5R1 DAPK2 DCLK2 DCTD DDIT4 DDR2 DDRGK1 DENND1A DENND6B DGAT2 DGCR6 DHRS2 DHRS7 DMKN DNAJB2 DNAJC1 DNASE2 DPM2 DPP4 DRAM2 DUSP12 DUSP8 DUT DYM DYNLT1 DYRK1B EBAG9 EBF4 ECHDC2 ECI1 EDA2R EEF1A2 EFEMP2 EGFL7 EHBP1L1 EIF1 EIF1B EIF2D EIF2S3 EIF3D EIF3F EIF3L EIF4EBP1 ELAPOR2 ELF2 ELMOD2 ELSPBP1 EMP1 EMP3 ENKD1 EPPK1 EPRS1 ERFE ERMARD ERP29 ESD ESPN ESX1 ETHE1 FADS3 FAM114A1 FAM167A FAM20C FAM219A FAM221A FAM86B1 FAXDC2 FBLL1 FBLN1 FBLN5 FBXO4 FBXO41 FBXO8 FBXW4 FCHO1 FEZ1 FGF13 FHIT FILIP1 FKBP9 FLNA FLOT1 FN1 FNDC10 FOS FOXA3 FOXD3 FOXH1 FRA10AC1 FRMD4B FSD1 FUT1 FXYD5 FYN GABARAPL1 GADD45A GALNT12 GALNT6 GALNTL6 GAP43 GAS1 GAS6 GDAP1L1 GDF15 GFRA2 GIPC3 GLIPR2 GNAZ GOLM1 GPC1 GPC3 GPR37 GPRC5C GPT2 GPX8 GRAMD1A GRB10 GRID1 GRIN1 GSDME GSTO2 GSTP1 GYG2 GYPC H1-0 H1-10 H6PD HADH HAPLN2 HAX1 HEBP1 HELT HERC3 HERPUD1 HES1 HHAT HHIP HIC1 HINT1 HLA-B HLA-C HLA-DPA1 HLA-E HMGCL HMOX1 HMX1 HPF1 HRK HSD17B8 HSPB1 HTRA1 HTRA3 IARS1 ICA1 ID2 ID4 IER5 IFI44L IFT81 IGBP1 IGFBP4 IMPACT INHBB INPP1 INPP5D INSM1 INTS12 INTU ITGA5 ITM2C ITPR3 JDP2 JUND KCNJ4 KCTD15 KHDRBS3 KIF1A KIF5C KIFC2 KIZ KLF10 KLF11 KLF13 KLF3 KLF4 KLF8 KLF9 KLHDC8B KLHL12 KRCC1 KREMEN1 KRT8 LAMC3 LAP3 LETMD1 LGALS3 LIAS LINGO1 LMLN LMNA LMO4 LOXL4 LRRC27 LRRC4B LRRC75A LRRN2 LRSAM1 LTBP1 LTBP4 LTK LURAP1L LYPD6B LYPLAL1 LZTS3 MACROH2A2 MAFB MAGED2 MAOA MAP2K5 MAPK10 MATK MCAM MDK MED10 MEIS3 MELTF METRNL MEX3D MFGE8 MKX MLH3 MMP2 MORC4 MR1 MRC2 MRFAP1 MRFAP1L1 MRPL1 MSRB2 MT-ND1 MTHFD2 MXRA8 MYC N4BP2 NAT14 NDRG1 NECAB2 NECTIN4 NEFL NEIL3 NEK1 NFIL3 NHSL1 NIBAN1 NMU NOD1 NOXA1 NPNT NR2E1 NR4A1 NRARP NREP NRN1 NSG1 NT5M NUCB2 NUDT9 NUPR1 OGFRL1 OLFM2 OPTN OSTC OSTN OTUD1 OXA1L PABPC4L PALM PAPLN PAQR8 PARM1 PCDHB2 PCK2 PCSK1N PCSK5 PCYOX1L PDLIM1 PDLIM3 PDZD4 PERP PGAP4 PGF PGGHG PGLS PHF11 PHF2 PHGDH PHLDA2 PI4K2B PIM1 PIP5KL1 PKD2 PLAT PLEC PLEKHH3 PLPP7 PLRG1 PLTP PLXDC1 PLXNA2 PLXNB2 PMAIP1 PMM1 PMVK POLR1D POU6F2 PPDPF PPP1R15A PPP1R1C PRAME PRR5L PRSS23 PRSS27 PSAT1 PSKH1 PTCHD4 PTH1R PTP4A3 PTPN13 PTPRU PUDP PXDC1 PYGL RAB14 RAB32 RAB39B RAB3IL1 RAB40A RAB9A RAB9B RABAC1 RAD23A RAD23B RADX RAP1GAP2 RAP1GDS1 RAPGEF3 RASEF RBP7 RBPMS RCN1 RCOR2 RETREG1 RGS10 RGS3 RHBDD2 RHOB RILPL1 RIMS3 RMI2 RMND1 RNASEH2B RNF122 RNF128 RNF157 RNPEPL1 ROGDI ROR2 RP9 RPL12 RPL13 RPL22L1 RPL29 RPL30 RPL31 RPL34 RPL35 RPL35A RPL39L RPL41 RPL9 RPS14 RPS16 RPS18 RPS24 RPS27 RPS6 RPS9 RRAS RSL24D1 RSPH3 RUFY3 RUNDC3B S100A10 S100A11 S100A4 SAT1 SCARA5 SCARB2 SCCPDH SDC3 SDC4 SDHAF4 SEL1L3 SELENBP1 SELENOP SELENOW SEMA4A SEMA6B SERPINB1 SERPINB6 SERPINH1 SESN2 SEZ6L2 SFXN3 SGCE SGPL1 SH2B3 SH2D3C SH3BGR SH3KBP1 SHC2 SHISA3 SHMT2 SLC16A3 SLC1A4 SLC1A5 SLC25A6 SLC2A3 SLC38A1 SLC3A2 SLC41A3 SLC43A1 SLC44A2 SLC6A9 SLC75A1 SLC7A1 SLC7A11 SLC7A5 SLC9D1 SLCO1A2 SMAD1 SMIM20 SMTN SNAI2 SNCAIP SNTA1 SOWAHC SOX9 SPACA9 SPARC SPATA18 SPATA7 SPX SRRM3 SSBP2 SSR2 ST6GALNAC4 STAC STC2 STN1 STOM STOML1 STUM STXBP6 SULF1 SULT4A1 SUPT3H SVEP1 SYNE3 SYT6 SYTL1 TAF7L TAGLN2 TAP1 TARS1 TBC1D9 TBL1X TCEAL8 TCEAL9 TES TEX19 TGFB1I1 TIMM9 TIMP3 TLE1 TLE2 TMEM101 TMEM128 TMEM129 TMEM132E TMEM143 TMEM14C TMEM17 TMEM181 TMEM218 TMEM54 TMEM9 TMSB10 TMSB15A TMSB4X TMT1A TNC TNFAIP2 TNFRSF10C TNFRSF10D TNFSF9 TNNT1 TOR2A TRABD2A TRAM1L1 TRIB3 TRIM7 TRIP10 TSC22D1 TSC22D3 TSHZ3 TSPAN15 TSPAN5 TSPO TTC39A TTC7B TUSC1 TXNIP UBE2H UBE2R2 UCHL1 UFSP2 ULBP1 UNC5B UNC93B1 UPP1 USP40 UVRAG VEGFA VEGFC VIM VLDLR WASHC3 WDR19 WDR31 WDR54 WDSUB1 WWC3 XBP1 YARS1 YPEL3 YPEL5 ZBED3 ZBED8 ZBTB7B ZC3H8 ZCCHC7 ZFAND1 ZFAND3 ZFP37 ZFP90 ZMAT5 ZNF134 ZNF141 ZNF274 ZNF32 ZNF329 ZNF416 ZNF438 ZNF502 ZNF517 ZNF528 ZNF550 ZNF568 ZNF627 ZNF681 ZNF703 ZNF718 ZNF76 ZNF829 ZNF853 ZNF883 ZSCAN18
